Paper: PMC13717181
Source: Rummagene, which extracts columns of genes from supplementary tables. Genes are given as human symbols even where the study used another organism, and not in the table's order.

Column: mmc1.docx-2-Target
Genes (10): COMMD1, LAMP1, LDLR, LRP1, NPC1, SCARB2, VPS26A, VPS29, VPS35, VPS35L
